Paper: PMC9061776 (part 2 of 3)
Gene lists read by software from the paper's tables and supplementary files (Rummagene). Names were converted to human gene symbols, whatever the organism studied; row order is not kept.

Column: 41467_2022_29942_MOESM4_ESM.xlsx-Common_DE_-_progenitors-Unnamed_6
Caption: Next, we used RNA sequencing of PTHS and control neurons from **2**  Supplementary Data 2
Genes (2276): PINK1, GBA1, ATP1A2, PPP2R5B, SEC23B, SFMBT2, USP20, SLC25A42, PLEKHM1, CARS1, ARHGEF6, PLA2G12A, SGK1, HAS3, PORCN, KCNMA1, CNR1, PRKCD, ANO4, CLIP3, ZBTB42, TRIM37, AGL, GNPTAB, FOSB, TMEM150C, MYLK, TACC1, TGFB3, CRTAP, SAMD9, EYA4, GRIK3, SGTB, INSYN2A, SGCB, HLA-DRA, DDIT4, TNIP1, MYLIP, ACSS3, GATA2, CTXND1, ILDR2, SAMD4A, ATP1B2, PCDHB5, PLPP3, SIAE, SYNE3, SIAH2, STOM, SLCO3A1, ADGRG6, IFIH1, POLD4, TENM4, RRBP1, JAK1, BTG2, ARID5B, FOXN3, CEND1, FKBP14, KCND3, FOXO4, TOR1AIP1, ANK1, SLITRK2, NPY2R, ABI3BP, FYTTD1, INPP5D, PALM, DIPK1A, PLEKHH2, SEMA6A, CNTNAP1, SGCE, RTN1, MAP3K20, MFAP3L, FAM181B, RAB11FIP1, SERPINB1, ATXN1, PIK3IP1, SLC15A4, CYP26A1, SORCS2, PEPD, ADAM32, GAS6, SLC15A3, RNF103, DST, CPNE8, PDCD6, FSTL1, FNDC4, GAREM2, P4HB, INSYN2B, CREBL2, SLC9D1, CDC50A, SCD5, ATP6V0E2, GLIPR2, SNPH, EML2, RB1, EDEM2, NHERF2, MBNL1, CD109, IRF2, C1QTNF5, DENND2B, WNT11, DGKQ, MEST, P4HTM, LAPTM4A, BMPR2, GRIA3, PAPSS1, GPR162, SLC25A44, HECTD3, SNTA1, AHR, SLC47A2, IGF2, GAD1, SLCO5A1, STX4, TNFRSF10A, PTP4A3, PARD3B, SERPINF1, COL5A2, ADAMTS16, MLC1, PDZD2, FREM2, ITGA6, SUSD6, ANKIB1, LRIG3, ARHGAP6, PMP2, FHDC1, POLR3GL, SMIM29, FGF1, KCNA2, KIDINS220, CRISPLD2, RIMBP2, PSMB8, SNX21, MARVELD1, FRRS1L, HSPA4L, MAP3K5, SERPINB9, CPQ, CELSR1, DPY19L1, PLEKHB2, C6orf141, NOTCH2NLC, COL4A3, GPR176, SESN2, RHOB, HDAC4, EMP3, ZNF600, IFIT1, PDK2, SPPL2A, PLCB1, GDI1, SLC66A3, NCOA7, NPL, AFF4, RASGRP1, RUNX1, CDKN1A, LPCAT3, CAV1, CSDC2, TLN1, EIF5A2, CD47, GNS, KCNJ10, SLAIN1, LRRC61, PRDM16, SSR1, CSGALNACT1, ANKRD13A, PTAR1, SIM1, SH3BP5, KCNA4, COL24A1, PPP1R12A, NCOA4, ARHGEF28, SNX25, DCLK2, CAMK1D, STK32B, HSDL2, CADPS, ENDOD1, TECTB, CYLD, RELL1, PLCD3, MFAP4, NRSN2, TPD52L1, TGFB1, PTPRS, CHRM3, BCAN, SHFL, SMIM14, LZTS1, CAPN2, KCTD9, NALF1, IFNAR1, SARAF, RGCC, LDLRAD3, TGFBI, NKX2-1, CLIP2, LMBRD1, SEC22B, CA12, SELENOM, DHRS3, NADK, C5orf24, ITPRID2, HEY2, PVR, CADPS2, THSD4, PARP4, SNX10, ERBB3, TMEM108, RGS17, SNX13, PDLIM1, OBSL1, HPS1, SLFN11, CTSB, ITGB3, PGM3, PPL, LRP1B, RAB27B, B3GALT1, SFXN3, IFIT2, PTCHD1, PIK3CB, LIX1L, PRNP, NPC2, VWA5A, SCRG1, SETBP1, ANK2, TPTEP2-CSNK1E, SMOC2, CCND1, NUDT4, KLHL36, GABRG3, LACC1, SCUBE2, MRC2, CXCL14, BBOX1, TLE1, ADGRB2, NR1H4, DIP2B, KIFBP, CMPK1, CPD, F13A1, FRMD6, KIF5C, MACF1, TEP1, ARSA, VAMP5, ATP10D, TUBG2, PYGL, PDE1C, STARD9, SLC18B1, KCNJ6, RGMB, EGLN3, SRGAP2C, STARD13, SAMHD1, GEM, LRRC7, S100A11, SSR4, HAGHL, WDR47, CRYL1, ZMAT3, KIT, KIF1A, SLC17A6, CASTOR1, KCTD12, TNFRSF10D, MYO6, LAMB2, PLOD1, GNG7, SERTAD1, TAFA5, PHKG1, SLC27A1, EFHD2, TMEM200A, NDFIP2, PALMD, HLA-C, SCAMP1, ZNF226, ITPR2, HLA-B, MERTK, BTN3A3, SEMA4B, ATG9A, PRMT2, LOXL2, PLA2G15, GJA1, LTBP2, VWDE, CPT1A, ARMCX3, C2orf72, BROX, CUL9, HSD11B1L, GPR39, GPAT3, TSPAN11, GRN, AGRN, SCOC, NPY1R, GAREM1, DPP8, LIN7A, TBC1D23, IFNGR2, GNAI2, TMEM63B, CRIM1, CERT1, PCDHGA7, CADM1, TRIM16, UBE2H, TTC3, DES, SLC25A4, TAGLN2, SLCO4A1, SLC25A45, DENND4C, PARP9, ACSL3, PARP14, IFI16, SH3KBP1, RBM24, HLA-DOA, TRIL, SECTM1, ETNK2, CA13, ZDHHC15, TIMP4, TAP2, MXRA5, PLEKHA2, ZNF385D, TIGAR, PLEKHA7, L1CAM, SALL3, TFAP2C, BTN2A2, B4GALNT4, RAP2A, ABCD3, GNPTG, KLHL5, LIMS1, GDPD1, BTBD1, MAP1A, HELZ, TFE3, SEMA3E, TMTC3, STUM, SLC12A4, IER3, GPR50, CEBPD, ACSF2, ADAMTS15, EVI5L, IL17RC, BMP1, BTN3A2, LRATD2, CHD3, CALB2, CYP26B1, LYSMD2, SLC39A12, IRAK1, PNPLA8, GAPVD1, RHOBTB3, AP5M1, PAPSS2, DYNLT3, OGN, TNFRSF10C, SIGIRR, KCNG1, WWP1, GALNT2, ATP2B4, SYNE1, AHNAK, GAL3ST4, HSD3B7, ADGRL3, HIVEP2, ITGB4, FGFR3, CD83, SPTBN5, DENND5A, TAF13, STON1, EFTUD2, IPO13, SH3GLB1, FGF7, SEMA3D, PPP2R2B, NFE2L3, ZNFX1, GPR37, B4GALT4, LANCL1, GABRQ, PLD3, KCNN4, AK1, F3, MREG, SLC2A12, PHEX, TP53INP2, SLC46A3, SEC24A, SCG2, MAOA, CLIP4, GAMT, AGFG1, ATF6, TESC, CRYAB, APPL1, NBL1, CFI, FNBP1, IFI30, FOLH1, MMP7, GSN, MMP14, GPR173, TMBIM6, ANTXR1, RNF213, STK17A, ITPR1, FGFRL1, NNT, PITRM1, TSPAN15, ZNF860, ETS1, SUSD1, ARHGAP12, ACOT8, CD274, ASH1L, TRPS1, GLB1, TMEM175, LTBP1, MBNL2, MLLT3, TMEM132A, C1RL, UBL3, COL4A4, UGT8, IGSF3, TCEAL3, CNKSR3, CNTN1, PLAAT4, CTBS, SLC16A4, HADHB, SLITRK1, TMEM263, TCTA, SERPINA3, LPAR4, RAB12, NAV1, OPRD1, NOL4L, THBS3, NCMAP, SIPA1L1, DSTYK, EXTL1, GRIA2, B2M, SLC35D2, SLC25A30, ANXA2, MT-CO2, GABRB2, GDF15, FAM114A1, PCDH9, SIDT2, B4GALNT3, IRS2, PRKAG1, PAQR8, STAMBP, PLPPR4, TMEM54, GADD45A, SLITRK6, ASAH1, NATD1, RWDD2B, ECM2, CTNND1, STX6, C1orf198, FEZF1, SLC45A1, EPS15, PIPOX, SPIRE1, SORBS1, WBP1L, LRSAM1, INKA2, ARHGAP24, SPRED3, TPST1, FILIP1L, MCAM, NR1H2, GLDC, NPDC1, MGLL, NDRG4, ADAM9, FBXL4, ARTN, IRX3, CDH13, MDGA1, CAMK2D, NFATC2, RNF11, ZCCHC24, SEZ6, RGS16, NBR1, RAP1GAP, ELMOD1, FJX1, FAM171B, TAC1, ANGPTL2, TANK, SHISA4, RFFL, ITSN2, TMBIM1, LAYN, TNFRSF10B, SNTG1, GABRA2, SMOX, CERS4, COL5A1, DTX3L, SAT1, P4HA1, IFI35, PLCD4, TMT1A, SV2B, C1QL3, GPR137B, C1QTNF1, STAT6, DNAJB2, RPE65, SEMA4F, RAP1GAP2, MPC1, RNF128, CAPN1, GOLM2, PRSS12, AP5B1, LEPROT, SACS, MAN2A2, RAB11FIP5, BLVRA, ADCY2, CLU, RBL2, DNASE2, PSMB9, TMEM100, HLA-DRB1, ADORA2B, TMEM163, APOL4, FBXO6, RIGI, OLFML2B, BMPER, SLC4A3, USP32, TM4SF1, C6orf89, KCNIP1, SLC4A4, MAP3K12, EMC10, ITPK1, LAMA4, AP1S2, SPRN, EPHA5, DHRS7, ZNF608, SLC1A2, DENND2A, TRAM2, RNF19A, PTGR3, FBXL3, TAPT1, USP35, CD9, DOCK5, HOPX, HOMER2, SSH3, RAB31, MIMS2, PLPPR2, UBAP1, GRHL1, REEP3, COL6A2, CORO7, NFIA, UST, ATP6AP1, DENND1B, NOMO2, FRMD5, TMEM165, VASN, KLHL24, ABCA7, FBXO2, EDA2R, F2R, CALCOCO2, EPSTI1, KIF5A, NF2, S100B, FKBP9, NEK6, LRRC58, GAB1, TOM1L1, ATCAY, PHLDA3, LAMA2, PLPPR5, UHMK1, TMOD2, CYP26C1, HLA-A, AMIGO2, OSBPL10, AQP1, LHX2, LRRTM2, LAMC2, KANK1, GMPR, PLAU, PLSCR3, CAPS, TBC1D9B, PPP1R14C, PGGHG, AP1S3, SLC26A2, GRAMD2B, GPC6, HIVEP3, ST3GAL1, STAT1, PLSCR4, PCDHGB7, PCDHGA6, SYNC, RHOQ, SYNJ1, ST6GALNAC2, PRSS23, STK10, VMP1, ITM2B, BCL9L, IL7R, SH3PXD2B, ITGA3, IRF1, SUMF2, LRRC3B, MITF, PLXND1, NRP1, CEP170B, PLCE1, DMXL1, LAMP5, VKORC1, SCN4B, CLDN2, KIFC3, MMP8, BEX1, RNF217, SYTL5, MMP16, ZSWIM8, RNF182, OSBPL6, WBP2, CASP4, ZNRF2, ANGPT1, SLC40A1, FXYD7, ACVR1, ACTG2, MAPK4, CSRNP1, ZNF25, ACADS, NOTCH1, HIPK3, KDELR3, FZD5, TM2D1, PIK3R2, USO1, PDE4D, GRAMD2A, TAP1, PMEPA1, FYCO1, PON2, LOX, ADCY9, SEMA3C, RAB6B, CPE, MTMR11, TBC1D12, NALCN, COLGALT2, EEF1A2, TMEM65, TRPM8, ADGRE5, EBF4, SCP2, CALD1, ITM2C, ARHGAP42, TMED7, NIPAL3, CACNA1C, WASHC4, KCNMB4, ZBTB18, SLC12A6, ALPK2, SEMA3B, C1GALT1, PLP1, NGFR, KCNV1, GSE1, IL15RA, SLC8A1, CLDN11, DGAT1, AIF1L, NEK7, EPDR1, ARHGEF12, HSBP1L1, GADD45B, MEIS2, EFCAB14, SRPX, PJA2, SLC35F1, BBC3, CREB3L1, SH2D4A, COBL, HECW1, KCNIP4, THBS2, DNAJC1, SECISBP2L, C5orf58, SOX5, HDLBP, S100A2, ITGA7, ANO5, SNX14, NPNT, ATP6V1C1, RND2, RFX3, CYBRD1, SYT11, PHKA1, IRX5, GCHFR, MCHR1, HK1, ARHGEF37, MEGF10, GATM, HR, REEP2, ZFYVE28, ECH1, TRAK2, NRG1, PAM, AMFR, TMEM187, ETFRF1, ATP6V1A, RHOJ, PDLIM5, STX12, NWD1, MCF2L2, HBP1, PRKCQ, DIPK1C, MCUB, TENM1, HAS2, SH3BP4, ADAMTSL1, UBC, SYNM, ABCG1, MMP17, CTSA, THY1, MSI2, FAM43A, KLF13, SLC2A13, MAN2B2, TMEM131, NTNG1, TMEM132D, SEMA6D, NSMF, ABCC3, NEIL1, NRCAM, JMY, PPP1R17, PMP22, ATRNL1, ANKRD52, SPEG, DTNA, NAXE, LDOC1, TYK2, IL10RB, WDR81, HSPA12A, TMPRSS2, ACBD5, SLC22A17, CD59, SNX3, NR1D2, TWF1, TRIM4, SPP1, ADGRG1, MAMDC2, STAT3, SCARB1, SSPN, ITPRIPL2, UNC93B1, NQO1, HGSNAT, PATJ, LIF, ITGA11, ANGPTL4, SLC35F6, CYFIP1, PRKD1, SYNJ2, CAV2, VGLL4, RAB6A, RENBP, SEPTIN5, OSR2, MICA, PARVG, SYT1, PRDM1, SPOCK2, FBXO44, CTSC, PLAAT3, CELF2, DAG1, ZC3HAV1, FMN1, TMEM25, LYST, DCDC2, CXCL16, SHROOM4, ITFG1, SOX9, MED13, SPARC, NMRK1, RAPH1, MEGF11, KLF9, DSC2, SORL1, CACNA2D1, DIO2, ROBO1, SDF4, PPIC, SLC6A6, PLD1, IL7, ATOSB, CNP, DOK6, TMEM192, BECN1, HLA-DMB, DOCK4, JUNB, KLF10, ABCA8, KANK4, YIPF2, PCSK1N, CLDN1, TXNIP, MC1R, KAT2B, PDGFRA, HLA-DRB5, THSD1, DDX60L, SPTBN1, TMEM38A, PLEKHA4, GSAP, GSTK1, RAB2A, DOCK10, PCDHGA3, DBNDD1, OAT, NEFL, CRAT, MORC3, EFNA1, TM9SF1, MEGF9, ABAT, LMBRD2, KREMEN1, TGFBR2, DCBLD1, FBXW11, MYOF, SLC2A10, PYGB, TRIM25, COL16A1, SLC44A1, TMEM260, CP, DRC4, CRIP2, PROKR1, CLEC18C, ARL8A, FZD6, HS3ST1, SYNGR2, MICALL2, EFHD1, SPARCL1, UBR1, LAMP2, GP1BB, TMEM158, LHFPL2, ENO2, SRGAP3, LCTL, DDAH1, PIK3CA, SLC33A1, TECPR1, TSC22D1, CYB5R1, GDF6, SLC15A2, GRIK1, NBPF19, ICAM1, PTPMT1, ANXA4, PFKFB2, NFIC, VWA1, SHTN1, FLNB, PPP1CB, IFFO2, SGMS2, HAP1, PROX1, FXYD5, RCAN3, AIFM2, SEC61A1, POU2F3, GXYLT2, SIRT2, ABCA3, C1orf216, RASGRF2, TMEM181, BMP8B, PFKFB3, RCAN1, KDM5B, DGKA, STBD1, SLC1A3, CHRNB1, RGS3, SEC14L2, PDE4DIP, HLA-DPA1, RFTN1, EPHA7, LUZP2, DKK1, GPRC5B, FAM199X, SERINC3, RABGGTA, ALCAM, AFF2, JUN, CA8, AGPAT3, CCPG1, NOTCH2, TAPBP, ALDH1A3, CAMTA2, DAZAP2, ETFDH, CPEB2, CRACD, NPR3, IGF2R, NELL1, SASH1, VIPR1, ZNF560, CAPZA2, CDKN2B, FLNC, CCL2, HEATR5A, GPR88, EPS8L2, RIT1, SHISA6, NTRK2, ADCY7, SLC25A18, ELOVL2, CDC42EP1, DPF3, ALDH1L2, KLHL29, IQCJ-SCHIP1, FABP7, AMZ1, FAT1, EMC7, DAAM2, FOXC1, ATP11C, FADS3, GLRX, CACNG5, SCN9A, HIP1R, CHST2, ATP7A, SPATA6, PRCP, SNX30, TMEM59, TAFA2, HCN2, UNC5D, TNS2, TNFRSF1B, MX1, CAMK2N1, HKDC1, IGFBP5, HLA-E, SREBF1, PODN, LAPTM5, RAPGEF4, PFKP, RTL8C, RRAGA, GPC1, GFAP, PECR, ITGA4, TOB1, NBPF14, ENTREP1, DACT1, NFIB, ARRDC4, PI4KA, RNASEL, TRIM58, NRK, AHRR, DENND4A, LNPEP, VAX1, ITGAV, PTPRE, PCSK6, TLN2, RFLNB, CAB39L, NRBP2, TMX4, SPOCK1, GALNT6, ZNF827, EFEMP2, UAP1L1, RNASEK, TOM1, NKX6-2, SELENOP, SMOC1, NAV3, ABHD15, LIMCH1, FSTL5, EDNRB, SLC41A2, PLCB4, SOX8, FERMT2, FAM222A, FOSL2, CITED1, GPNMB, TMED3, EXD2, SH3RF3, ZNF365, PI4KB, CARD19, SFXN5, DLGAP1, RRAGD, MSRA, ASS1, RYR3, DHX32, RARA, PTGFRN, ELK3, APOBEC3G, GBP2, RDH10, RGS11, INHBB, NFATC1, PCDHGA10, ATP6V1E1, CBR3, PACSIN3, BHLHE41, TMEM119, SEPTIN8, HSPB8, H6PD, OPTN, PLAAT5, BEND6, KIAA1549L, PPP6R2, BCL6, ARHGAP10, NUDT4B, SFRP4, PPM1M, SORCS1, TFAP2A, SUMF1, FAM91A1, ERBIN, CDKN2A, PNPLA6, GUCY1A1, APP, MXI1, FLG, RAB7A, PCDHA10, TENM3, LY6E, KCTD14, CHIC2, TMEM185B, APOL2, HECTD4, CDK2AP1, SEPTIN4, POPDC1, CLEC18B, SLCO1C1, KIFC2, EHF, CAVIN1, DPP7, P4HA2, CHODL, NKAIN3, EPAS1, CAPN5, HELZ2, CTSD, DNAJC6, BMX, LGALS1, GDA, CD2AP, NCOR2, LRRC4C, BRI3, FRAS1, TRIM14, TMEM9B, ADORA1, ABCA12, OTX2, RABAC1, GNG12, TMEM255A, FRMD8, ZDHHC2, CPNE3, TPD52, CD74, RASSF9, GOLGA3, NCAM2, SGIP1, PPP1R1B, AQP3, VLDLR, APBA1, RTN4, PAQR6, S100A10, PGM5, PPP1R2, SVIL, ZBTB7B, ISG15, VGLL3, REPS2, TMOD3, NTRK3, A2M, MMP2, LYPD1, S100A6, ENOX1, RRM2B, GRM7, DSCAM, LMF1, LDHA, ATP10B, ARFGAP3, COL4A1, GLG1, CADM4, BOK, CLCN3, GLMP, BAMBI, RIMKLA, MANSC1, IGSF11, TIMP2, COL10A1, JKAMP, FAM50A, MAP9, MEF2C, KCNQ3, IFI44, SLC35B2, MANBA, TFRC, SNED1, ATP12A, MFSD2A, ATP6V0D1, ME1, ERLEC1, CCDC9B, GALK1, CIMAP3, CTNNB1, RSU1, KIF13B, TMCC1, COL14A1, LIMA1, TICAM1, FAXDC2, FRMD3, VPS13D, RPL9, CASP7, ATRN, LBH, FBLIM1, UBA7, FOS, COL11A1, COL22A1, NPTN, LMO4, FLRT3, PLXNB3, PPP2R5A, GLIS3, GLS, CAMK4, NPAS3, SGCD, RBMS3, OSBPL5, FAM168A, SLC44A2, MGP, MAP3K6, PAG1, SQSTM1, HRH1, TSC22D4, APOBEC3F, IGFBP7, NECAP1, TRIM47, CYTL1, ATP2B2, NIPSNAP3A, MGARP, SAR1B, KRT80, CRHBP, C2orf80, SERPINE1, RHPN2, CCSAP, NKD1, SHD, WIPI1, BBX, SGPP1, IDS, GASK1B, PCDHA3, SAMD5, PDGFA, MYO5A, ITGBL1, CBR1, RARG, TIMP1, OGDHL, FAM89A, TMEM64, ERMAP, NYNRIN, OSMR, IQGAP1, PIP4K2C, TNFAIP1, STAT2, FAS, COPG1, SLC41A1, MGAT4B, SKIL, TMEM129, ASPH, MAML2, CYSTM1, FAM20C, PCDHGC3, CAPNS1, ATL3, LRP4, ZNF436, CCDC106, NR3C2, WDR26, CER1, SOX6, CNNM2, FOXO3, DACT3, RIC3, DCLK1, SPATA18, RIMS1, ATG4A, NECAB1, GPR37L1, SLC4A2, SDK1, CAP2, CAT, ZBTB4, EHD2, MMP24OS, FHL1, NMI, RAB3GAP2, PDP1, BCKDHA, LAPTM4B, RANBP9, ACAT1, ERC1, RAB43, APOL6, FAM13C, KDM4C, GNB5, FBXL17, WASHC3, TGFB1I1, KIAA1217, PGPEP1, MARVELD2, TSHZ2, PCDH7, YPEL5, ZBTB20, ACOX1, RPS27L, TMX3, RAB30, RNF180, CHPT1, MOXD1, CNIH3, B3GNT9, DPYSL3, ACADVL, PDZRN3, TRIM22, RORA, GSTM4, ELOVL1, PTEN, NCOA1, PTGDS, TSPO, ALDH3B1, DPYD, COCH, MAN1A1, DNAJC22, ACYP2, CXXC5, HGF, NACAD, GRID1, GLT8D2, IFITM3, WDFY3, CHN1, FURIN, EPB41L4B, WT1, ACSL1, RAB38, NIPA1, CEBPB, CD63, N4BP2L1, YIPF3, PHLDA1, CRYM, VPS41, SPR, TANC1, TNC, FAIM2, NRXN3, HBEGF, SLIT1, ABCA1, SORCS3, CDH8, PPARGC1A, MYO16, KLF5, PRRX1, FBXO36, SERPINB6, VAMP3, TNK2, PRR16, ITK, FAM120A, JHY, UNC13C, BSDC1, AIG1, MSLN, LRP5, DNM3, TENM2, MYH14, TMEM132E, CLEC18A, HID1, LTBP3, PLA2R1, APLP2, ADAMTS14, IL1RAP, SLC38A3, SMPD1, SP100, KIFAP3, MYO10, MXD4, GABARAPL1, ARL4C, CIITA, PDXDC1, BICD1, EPHX1, ITGA2, FIBIN, LEFTY2, HEXIM1, CALN1, MCC, CACNG4, RAB5A, EPB41L3, PPARA, DOP1B, PLEKHH3, PLP2, SCARB2, MTM1, EVI5, MAPK1, SORT1, PLXNA3, CHL1, TPPP, DNAJC3, FEZ2, ABI1, TMEFF2, RHOC, USP9Y, NTN1, CRYBG3, SNCAIP, BACE1, NAALADL2, DACT2, AFAP1, SNTB1, HEXA, FAM111A, ANXA11, QPCT, STK17B, XRN1, NFE2L2, GLRB, AZGP1, PROS1, TALDO1, CFH, IL13RA1, ABCB9, CTDSP1, NDP, EHBP1L1, ENC1, RAB29, ADAM12, REST, DDR2, USP53, JUND, SEL1L3, PPFIA2, RGS4, PI15, HS1BP3, TMT1B, MFSD1, WWTR1, PLPP4, LPCAT2, SLC30A1, ACVR2A, NIBAN2, ARSD, ZFP36, HS3ST4, CACNG8, PLEKHB1, MATN2, TSHZ1, BMF, OPHN1, C12orf76, PEA15, FBXO32, ANGPTL1, ZDBF2, CYP2U1, TRIB2, LMNA, TTLL7, FNIP1, ARL6IP5, CEMIP, MICB, CALCRL, IRF9, PSAP, HMG20B, ALK, SLC18A1, COPZ2, BATF3, GALNT17, SLC17A8, ABCA2, ADAMTS4, CCND3, KCTD21, URGCP, SERPINE2, PEX5L, MROH1, IRAK4, LMCD1, TMOD1, RRAGC, CALCOCO1, MYO1E, IKBKB, CD151, SYNPO, GOLGB1, TAOK3, UBXN6, C18orf32, CHPF, LACTB, HTRA1, OLFM2, CALU, PRKCA, IFI6, RETREG1, RCN3, CC2D1A, SLC30A4, TMEM106B, PDLIM4, IFI44L, SPTAN1, CDKL5, DCAF6, SCN2A, SMPDL3A, PCDHGB4, IFIT3, SH3BP2, CPEB4, ATP6V1H, LMTK3, LRRN2, NUDT18, MFSD6, GLIPR1, SETD7, NTNG2, C4A, SKAP2, S100A13, STIM1, BHLHE40, LDLRAD4, GINM1, BPNT2, RGS6, TSPAN3, FCGR2A, RIPOR3, NLRC5, JPH4, GALNT5, UNC5B, PLEC, CSF1, FCGRT, TEX2, APC, ZFYVE1, USP8, RECK, GPR158, LNX2, ST6GALNAC6, NDFIP1, SRD5A1, CLSTN3, ORAI3, POMT2, ARNT2, RETREG2, CTSF, SPSB1, POLK, FAM184B, APOBEC3C, FNDC3B, ACTA2, VEGFB, TRAF5, SESN3, CHRNA1, MSTN, MICALL1, RERG, AKAP6, LRP10, NRG2, RNF13, COLEC12, TXNRD3, COL8A1, SMAD1, OS9, CA2, SEC24D, CD164, PARM1, SELENOT, HLA-DMA, RRAS, NPVF, PBXIP1, CAST, OSTF1, TRADD, MAP1LC3A, SRI, DPP6, LRRC8E, VAT1, MTSS2, OSGIN2, CREBRF, COL6A1, TRAF3IP2, TGFB2, CHST7, MMP15, SMARCA2, WNT10B, LOXL4, TMEM164, CD96, TOM1L2, PTPRG, GOLGA7, LGALS3BP, WIPF1, HEXB, THRB, NAGLU, ME3, GRINA, MAP3K14, RETSAT, TMEM135, PSME1, PLEKHF1, IPCEF1, SLC4A11, CDIPT, TLL1, TMEM102, CLN8, RALYL, TRIM5, TDRD7, ATP8B4, RGL1, TAB2, SOX4, ATP5F1E, SMIM13, MXRA7, TERF2IP, SCN1A, ETV5, PNRC1, ABHD4, CD99, SLC38A7, LGALS3, OCA2, SHC2, UBASH3B, CDH3, B3GALT2, AXL, ARHGAP18, STEAP3, CHRM2, SLC67A1, EIF4A2, S100A4, PDE8B, EPCIP, SLC16A2, ARHGAP31, COMT, ZDHHC24, SYPL1, BNC2, LAMP1, C1QL1, MINDY1, ARAP2, SYNGR3, SEZ6L2, EGFR, CACNB2, TSPAN5, SHISAL1, CHPF2, KLHDC8A, LMO2, ARHGEF3, PCDH10, TMEM80, RFX5, HDAC5, VCAN, HAGH, ZHX1, THRA, C1R, FHIP2B, HACD2, GRIK2, SCHIP1, PIK3CD, ANKRD34B, MAN1C1, PTPN14, POLH, CORO2B, GRIA1, NRIP3, EFR3A, TGFA, DEGS1, SLC25A43, RGS1, EDIL3, ATP6V1G2, ZFHX4, UEVLD, TWIST1, GAS2L1, SLC25A20, DEPP1, SLC35F2, PALLD, MBP, IER5, ENTPD2, LONRF2, TNFRSF11B, MORC4, COL27A1, SAMD8, ADGRA2, CD44, BLVRB, TNFRSF1A, PLOD3, NNMT, FAM174A, LAMB1, SERINC1, GLTP, CLTC, IL6ST, F2RL1, MYORG, SPINT1, GLCE, NEUROG2, AAMDC, DGKI, TCEAL1, SRPX2, AVPR1A, TMED10, ERAP2, KIAA0319L, SDCBP, BIRC3, NKIRAS1, ITGB8, GMDS, DIP2C, CLN5, TIPARP, MVP, RAB5C, SLC35F5, NPY5R, ARSL, GPR155, CTSO, SIL1, GABRG1, REEP5, SLC6A9, DDB2, NOL3, ELF1, CTNNA1, TET2, FABP5, LAMA5, MYO5B, P3H4, FGF2, FUT1, TNFRSF19, TMEM63A, EPHA4, BRINP1, IGFBP4, TMEM86A, ARSJ, ATP6V0E1, MEGF8, BCAR3, PLIN3, GABBR2, LAMP3, LGR4, MKX, ST3GAL5, CILK1, SEMA5A, PLAT, TRIM23, SPAG1, CHURC1, UBTD1, COL9A3, PGCKA1, DKK3, NACC2, COQ10B, IFITM1, ATOSA, VPS13C, BNIP3, PTPRU, RUNX1T1, OSTM1, C1QTNF6, RIPK1, GPM6B, MTMR3, NFIX, RAB40B, CGNL1, JADE2, CD200, TMEM59L, TEX264, SLC38A2, PRICKLE2, PCDHB13, CHST11, CARMIL1, PTCHD4, CDCP1, NIM1K, PLPP1, HSPB1, FLRT1, PER3, SEMA4G, VPS37B, STK32A, TLE2, OSR1, BST2, HCFC2, RUNX2, MTURN, SBNO2, ZEB1, NID1, TCP11L2, FHL2, SUN1, NIPSNAP2, TPP1, RASSF4, MAPK8IP1, ADAMTS3, L3HYPDH, DLK1, MAN1B1, ABHD6, DYNC1I1, ADGRA1, ACTR1B, RGS8, ANKRD6, UBA3, CLCN7, NR3C1, PRXL2C, EEF2K, S100A16, KCNIP2, TSPAN9, P3H2, ATP6V1B2, WSB2, WHAMM, PCOLCE, SNX16, JAZF1, ZHX3, FIBCD1, ABCD1, TNFRSF12A, AHNAK2, VIM, RNF6, ZFAND5, TRIQK, CBX6, PIEZO1, TNS3, MECOM, ASPN, RBM20, NFATC4, ROM1, HFE, LHFPL3, LCA5, SHC4, SLC22A5, VAV3, LMO1, MAF, QKI, FMN2, BCL3, RAB9A, ABHD2, TP53INP1, CRY1, GFRA1, ACHE, SHISA5, LEPR, TMEM50B, PTPN11, MSANTD4, PTPRT, MBOAT2, HEPACAM, PRKN, GAS7, KIF26B, GBP3, GPD1L, EPHB3, HERC6, PSTPIP2, LMO7, GAP43, PLOD2, ANXA5, SYT17, HCFC1R1, MPPED2, ATP6AP2, SOCS3, COL1A1, PLK2, OLFML2A, PXK, SDC3, SERINC5, ZBED6, PLXNA4, MGAT4A, HDAC9, CDH11, FAHD2B, TRIM7, CDKN2C, TRH, ZNF385B, PCBP4, UGP2, ACSS1, CHST3, DOK7, AJAP1, APCDD1, IFI27L2

Column: 41467_2022_29942_MOESM4_ESM.xlsx-Common_DE_-_progenitors-Unnamed_7
Caption: Next, we used RNA sequencing of PTHS and control neurons from **2**  Supplementary Data 2
Genes (622): PDE1C, NFIA, FAM13C, STAT3, AMIGO2, ADGRG6, NR1H4, GLIS3, DGKA, LDOC1, WIPI1, TNFRSF10D, CLDN1, RFTN1, MAP3K5, TPD52L1, STEAP3, CD109, NCOA7, ARHGAP42, LTBP2, KRT80, GLCE, CNIH3, ITGBL1, ANGPTL4, OLFML2A, AFAP1, ITGAV, TAGLN2, PARP9, GAP43, CFH, CACNG8, PFKP, PTGFRN, GAS7, TGFBR2, SGTB, ETS1, B2M, LONRF2, STAT6, GPR39, CALB2, LPCAT2, FRMD5, FBXL3, SCG2, NLRC5, S100A10, PIK3CD, PROS1, ANXA4, JADE2, STK32B, CACNA2D1, RGL1, LAMB1, ADAM9, PLXNA4, ARHGAP10, JUNB, SMIM13, S100A6, TTLL7, ELK3, IRS2, SRPX, RIMS1, AHR, CAV1, PACSIN3, ITGA3, PIK3IP1, SGCB, DBNDD1, IQCJ-SCHIP1, NOL4L, ITGA4, MEIS2, LDLRAD4, ST3GAL1, FUT1, LIMA1, SHISA4, OSR1, C1QL3, BCL3, NTN1, MAOA, RHOJ, TNC, NTNG1, RAB31, CNR1, ATL3, P3H2, CEMIP, NRK, NACC2, MMP14, FAM43A, KREMEN1, AGPAT3, CRIM1, LGR4, INSYN2A, PMP22, ITSN2, GLIPR2, RAB12, MRC2, JAZF1, OCA2, CRHBP, SCN9A, CCDC9B, NNMT, L1CAM, MFAP3L, CRTAP, THSD1, GNG12, SYTL5, BCL6, FAM114A1, KAT2B, TMX3, TMEM158, OGN, FGFRL1, IRF9, CHST2, ITK, NALCN, THBS3, SYNC, PRKCD, PRICKLE2, TACC1, SIPA1L1, PLK2, SEMA3D, VIPR1, TP53INP2, NCOR2, FAM89A, HSPB1, KLF9, ZFHX4, THSD4, SFXN3, PITRM1, ARSJ, ARHGEF3, INSYN2B, EPHA5, F2RL1, IL7R, DPF3, KCNIP1, IFFO2, GPC6, TFRC, RHOC, OSMR, CYP26A1, NPY5R, NKX2-1, UBTD1, ELOVL1, IDS, TWIST1, RCAN1, CD44, NR3C2, HS3ST4, CHPT1, NFE2L2, PLXNB3, HSPB8, TM4SF1, CAPN1, FBLIM1, NQO1, CCL2, PYGL, DDAH1, ZBTB18, RAB11FIP1, JPH4, SLC15A4, TOM1L2, SP100, RBMS3, VAX1, HIVEP3, LOX, SLC16A4, TSPO, IER3, PIEZO1, LRRC7, CALD1, GADD45B, EHBP1L1, PARP4, SLC15A3, ALPK2, MVP, CAMK2D, S100A4, ACSS1, CHRNA1, ARHGEF28, FOXN3, HK1, TGFB2, C1QTNF6, MAP3K6, SCN2A, CTSC, SYNPO, HEXB, ST3GAL5, CPT1A, SYNM, AIFM2, HGSNAT, PLCB1, FXYD5, TGFA, S100A16, ADAMTSL1, LOXL2, LMNA, MAN1A1, TMEFF2, PPP1R14C, NFIC, CNTNAP1, PDLIM1, CHODL, AXL, ELMOD1, IFITM1, LRRTM2, TRIM22, CAPNS1, IGFBP5, NELL1, TGFB1I1, IL15RA, MSTN, TIPARP, ALCAM, BHLHE41, TENM3, TMEM119, CELF2, MICA, RUNX2, EFEMP2, ZNF436, MCHR1, TRAK2, COL22A1, SLC35D2, SPRN, HOPX, SERPINB6, PI15, RSU1, CDC42EP1, EMP3, PPP1R17, TFAP2C, PLXND1, MAP3K20, PLAT, PLP2, SETD7, SPRED3, COL5A2, SYT1, NID1, ARHGAP18, IFI44L, NFIB, COCH, ADAM12, PRRX1, SEMA3E, LRIG3, SEL1L3, LYPD1, B3GALT2, GMDS, SH3RF3, TFE3, CDH11, DPYD, SEC14L2, ADGRE5, DHRS7, FILIP1L, TRADD, ATXN1, TENM2, VGLL3, MCC, BATF3, BNC2, PCDH9, ZDBF2, CDC50A, SLC17A8, CORO2B, MCAM, PPARGC1A, FOLH1, MGLL, PJA2, AHRR, COL4A4, ENDOD1, PDE4D, PRNP, SLC40A1, SPSB1, LMO2, ROBO1, NF2, VIM, SH3BP5, COL5A1, TIMP1, VLDLR, CACNB2, ABCA3, NDFIP2, ME1, KCNMA1, FOSB, ENC1, LIF, ASAH1, KLF10, RENBP, AHNAK, THBS2, BAMBI, RARG, STK10, COL1A1, NHERF2, HBEGF, RUNX1T1, RGS1, NTRK2, PEX5L, IER5, TSPAN5, LAMC2, NOL3, CASP4, STARD13, MXRA7, TIMP2, BHLHE40, PLOD2, ZNF560, KCTD12, NRG1, PRDM1, IRF1, IPCEF1, CAMK2N1, RWDD2B, NRBP2, TENM1, CGNL1, COL24A1, LGALS3, ITGB3, S100A11, MMP24OS, TYK2, GABRG3, RRAS, TMBIM1, PAPSS2, NIPSNAP3A, GADD45A, ADAMTS3, LGALS1, BICD1, NFATC1, ARL6IP5, ABI3BP, MBNL1, RGMB, LMCD1, TNS2, ACTG2, FMN1, SFRP4, CBR3, COL8A1, OPTN, BMPR2, ABCA1, RGS16, CHPF, LRRC8E, SLC35F2, TAFA2, BLVRA, SUSD1, MEST, NGFR, ITPRID2, VAMP5, ANXA11, MLC1, SEC24D, CCND1, CREB3L1, GJA1, NR3C1, TNS3, IL1RAP, ITPR2, CADM1, ALDH1L2, SYNE3, CD59, NBL1, IFI16, WDR47, SH3KBP1, CSRNP1, P4HA2, SRPX2, CAV2, MYOF, REEP5, LHX2, LRP10, KLF5, MEF2C, TSHZ1, EPS8L2, USP53, SLC66A3, ADGRA2, TICAM1, ZNF385D, SGMS2, CDKN2A, ZMAT3, TNFRSF12A, OSTM1, FOSL2, PGPEP1, GALNT6, FJX1, IL10RB, SPP1, LIMS1, DES, SERPINE1, VAV3, MECOM, COL14A1, SERPINF1, ZBTB7B, FLRT3, MXRA5, CTSB, ABHD15, IFITM3, DKK1, FERMT2, CRIP2, CD164, ANXA2, KIFC3, IFI44, FURIN, GASK1B, HTRA1, FLNC, PCDH7, PRXL2C, GPAT3, EHD2, COL4A1, THY1, TRIM58, PALLD, QPCT, LIX1L, NPDC1, TMEM200A, WIPF1, NRIP3, GPR50, NEFL, CA12, PVR, MAMDC2, CAVIN1, ZCCHC24, CPEB2, COL6A2, NIBAN2, ARHGAP31, SDCBP, FAM91A1, PLOD3, LZTS1, CHL1, ERC1, RHOBTB3, EPCIP, BCL9L, FHL1, WT1, PLOD1, TGFB1, GRIA1, HRH1, GXYLT2, IQGAP1, CPNE8, SEPTIN4, RGS4, GDF6, CDKN1A, CHRM3, BOK, NTRK3, EPDR1, DENND2A, PLAAT3, ZNF827, RBM20, LUZP2, TMEM100, FLG, OSTF1, TNFRSF1A, DEGS1, WWTR1, GAD1, SHTN1, CD2AP, HAS2, LRATD2, ACOX1, GBP2, FHL2, DLK1, GPD1L, SVIL, NPY1R, ATG4A, ICAM1, RUNX1, FZD5, TRAM2, CDKN2B, MOXD1, PDP1, DOCK5, CDCP1, ZHX3, DSCAM, SOX6, ZC3HAV1, LAPTM4A, GNPTAB, UAP1L1, NRCAM, ASS1, AHNAK2, LAMP2, SQSTM1, SIAH2, LY6E, ADAMTS14, F2R, LAMA4, OTX2, CD274, KIFC2, FLNB, STK17A, FRMD6, MBNL2, TGFBI, ZFP36, GPR155, MROH1, RASGRF2, MGAT4B, PLAU, PCDHGB7, OAT, EEF1A2, NRXN3, NFIX, SAMD4A, CALCRL, SCARB2, ANO4, TANC1, GLIPR1, AP1S2, PHLDA1
